Source: Rummagene, which extracts columns of genes from supplementary tables. Genes are given as human symbols even where the study used another organism, and not in the table's order.

Genes (6): ZNF160, SOD2, APP, MACF1, HNF4A, WLS
Column: pone.0142582.s001.doc-0-Biomarker
Caption: HNF4A, WLS, ZNF160 and MACF1, between PD patients and controls in the univariate analysis (**S1 Table**)  Relative expression levels of blood biomarkers in HC and patients with PD. a Assessed by Student t-test (two-tailed). CI is the 95% confidence interval. A p-value of 0.005 or less was considered significant.(DOC)  Click here for additional data file

Paper: PMC4643881
